Paper: PMC12208969
Gene lists read by software from the paper's tables and supplementary files (Rummagene). Names were converted to human gene symbols, whatever the organism studied; row order is not kept.

Column: 12035_2025_Article_4767.nxml-Table_1-DAT_vs_CTR
Genes (55): ACTR3, ALDH2, ARHGAP18, ARSB, CCS, CD101, CD177, CD36, CDC42, CORO1C, CRIP2, CSRP1, EMILIN1, EPX, ERP29, FHOD1, FKBP1A, GAA, GCA, GFM1, GP5, GSTM2, GZMH, GZMK, HEXA, HLA-DRB1, HMGN1, KIF5B, LRRFIP2, MAPK1, MAPRE1, MCCC2, MX2, MYO18A, NIPSNAP3A, OLFM4, PCYT1A, PDIA5, PF4V1, PHGDH, PPIA, PPT1, PTK2B, RAB6B, RNASE2, ROCK1, RSU1, S100A12, S100B, SNCA, SPI1, TRAP1, TTR, UBA7, UBE2V1

Column: 12035_2025_Article_4767.nxml-Table_1-MCI_vs_CTR
Genes (27): ANK1, BIN2, BLVRB, CA1, CA2, CALD1, FCN1, FYB1, HBB, HBD, HBG1, HLA-F, HSPB1, ITGA2B, ITGA6, PDLIM1, PFKP, PRF1, ROCK2, SLC4A1, SPTA1, SPTB, TAGLN2, TMX3, TUBA4A, TUBB1, ZYX

Column: 12035_2025_Article_4767.nxml-Table_1-DAT_vs_MCI
Genes (34): BIN2, BLVRB, CD101, CTTN, EHD3, ERAP2, FOLR3, GAA, GP5, HLA-DRB1, HMOX1, HPSE, MCM3, MYOF, PARVB, PCYT1A, PDE5A, PDLIM1, PFKP, PLEK, PPT1, RPS10, RSU1, S100B, SNCA, STAT1, STX11, STXBP2, SULT1A1, SYTL4, TJP2, TPM4, TUBA4A, VWF

Column: 12035_2025_Article_4767.nxml-Table_1-Unnamed_3
Genes (47): ANK1, ASAP1, ASAP2, CA1, CA2, CALD1, CAVIN2, CD9, CDC42, CNST, DCTN2, DMTN, F13A1, FGA, FGB, FGG, GP6, GSN, HBB, HBD, HBG1, ILK, ITGA2B, ITGA6, KALRN, KTN1, LGALSL, LIMS1, LTBP1, MMRN1, PPIF, PROS1, PTPN11, ROCK2, SNTB1, SPARC, SPTB, TAGLN2, THBS1, TLN1, TPM1, TUBA8, TUBB1, UQCRFS1, VCL, WDR44, ZYX

Column: 12035_2025_Article_4767.nxml-Table_1-Unnamed_4
Genes (53): ALOX12, ANO6, APOE, APPL2, ARHGAP18, ARSB, CD226, CD36, CLC, CORO1C, CSRP1, CYFIP1, CYP27A1, DMTN, DNAJC3, EMILIN1, ENDOD1, FKBP15, FKBP1A, GDI1, GFM1, GNAZ, GP1BA, GRHPR, GSTM2, HLA-B, HLA-E, INF2, ITGA2, ITGB1, LIMS1, LRBA, LRRFIP2, MAPRE2, MCU, MYL12A, MYLK, NEXN, PPBP, PRG2, PSTPIP2, RAB27B, RALB, RASA1, RNASE2, RNASE3, SERPINH1, SLC2A3, SLC9A9, SRC, TTR, VAMP7, VNN2

Column: 12035_2025_Article_4767.nxml-Table_1-Unnamed_5
Genes (26): ACADS, CLU, ENDOD1, EPX, F13A1, FGB, GCA, GLB1, GZMK, HPCAL1, LTBP1, MAOB, OLFM4, PDE5A, PLXDC2, PPBP, PROS1, SERPINE1, SERPINE2, SIRPA, SPARC, SULT1A1, SYTL4, TCN1, THBS1, VWF

Column: 12035_2025_Article_4767.nxml-Table_1-Unnamed_6
Genes (16): AHSG, CES1, CTSD, ERAP2, GCDH, GP5, GZMB, HLA-F, HMOX2, KCNAB2, LHPP, NFATC2, NUCKS1, PCK2, PRF1, TMX3

Column: 12035_2025_4767_MOESM5_ESM.xlsx-DAT-CTR-Genes
Genes (82): ACTR3, ALDH2, ANK1, ARHGAP18, ARSB, BIN2, BLVRB, CA1, CA2, CALD1, CCS, CD101, CD177, CD36, CDC42, CORO1C, CRIP2, CSRP1, EMILIN1, EPX, ERP29, FCN1, FHOD1, FKBP1A, FYB1, GAA, GCA, GFM1, GP5, GSTM2, GZMH, GZMK, HBB, HBD, HBG1, HEXA, HLA-DRB1, HLA-F, HMGN1, HSPB1, ITGA2B, ITGA6, KIF5B, LRRFIP2, MAPK1, MAPRE1, MCCC2, MX2, MYO18A, NIPSNAP3A, OLFM4, PCYT1A, PDIA5, PDLIM1, PF4V1, PFKP, PHGDH, PPIA, PPT1, PRF1, PTK2B, RAB6B, RNASE2, ROCK1, ROCK2, RSU1, S100A12, S100B, SLC4A1, SNCA, SPI1, SPTA1, SPTB, TAGLN2, TMX3, TRAP1, TTR, TUBA4A, TUBB1, UBA7, UBE2V1, ZYX

Column: 12035_2025_4767_MOESM5_ESM.xlsx-MCI-CTR-Genes
Genes (108): ALOX12, ANK1, ARHGAP18, ASAP1, ASAP2, BIN2, BLVRB, CA1, CA2, CALD1, CAVIN2, CD101, CD36, CD9, CDC42, CNST, CORO1C, CSRP1, CTTN, CYFIP1, DCTN2, DMTN, EHD3, EMILIN1, ENDOD1, ERAP2, F13A1, FGA, FGB, FGG, FKBP1A, FOLR3, GAA, GDI1, GP1BA, GP5, GP6, GRHPR, GSN, HBB, HBD, HBG1, HLA-DRB1, HMOX1, HPSE, ILK, INF2, ITGA2, ITGA2B, ITGA6, ITGB1, KALRN, KTN1, LGALSL, LIMS1, LRBA, LRRFIP2, LTBP1, MAPRE2, MCM3, MMRN1, MYLK, MYOF, NEXN, PARVB, PCYT1A, PDE5A, PDLIM1, PFKP, PLEK, PPBP, PPIF, PPT1, PROS1, PSTPIP2, PTPN11, RAB27B, RALB, ROCK2, RPS10, RSU1, S100B, SLC2A3, SNCA, SNTB1, SPARC, SPTB, SRC, STAT1, STX11, STXBP2, SULT1A1, SYTL4, TAGLN2, THBS1, TJP2, TLN1, TPM1, TPM4, TTR, TUBA4A, TUBA8, TUBB1, UQCRFS1, VCL, VWF, WDR44, ZYX

Column: 12035_2025_4767_MOESM5_ESM.xlsx-DAT-MCI-Genes
Genes (69): ACADS, AHSG, ANO6, APOE, APPL2, ARSB, CD226, CES1, CLC, CLU, CTSD, CYP27A1, DMTN, DNAJC3, ENDOD1, EPX, ERAP2, F13A1, FGB, FKBP15, GCA, GCDH, GFM1, GLB1, GNAZ, GP5, GSTM2, GZMB, GZMK, HLA-B, HLA-E, HLA-F, HMOX2, HPCAL1, ITGA2, KCNAB2, LHPP, LIMS1, LTBP1, MAOB, MCU, MYL12A, NFATC2, NUCKS1, OLFM4, PCK2, PDE5A, PLXDC2, PPBP, PRF1, PRG2, PROS1, RASA1, RNASE2, RNASE3, SERPINE1, SERPINE2, SERPINH1, SIRPA, SLC9A9, SPARC, SULT1A1, SYTL4, TCN1, THBS1, TMX3, VAMP7, VNN2, VWF

Column: 12035_2025_4767_MOESM5_ESM.xlsx-Venn_diagram-Unnamed_1
Genes (37): ANK1, ARHGAP18, BIN2, BLVRB, CA1, CA2, CALD1, CD101, CD36, CDC42, CORO1C, CSRP1, EMILIN1, FKBP1A, GAA, GP5, HBB, HBD, HBG1, HLA-DRB1, ITGA2B, ITGA6, LRRFIP2, PCYT1A, PDLIM1, PFKP, PPT1, ROCK2, RSU1, S100B, SNCA, SPTB, TAGLN2, TTR, TUBA4A, TUBB1, ZYX

Column: 12035_2025_4767_MOESM5_ESM.xlsx-Venn_diagram-Unnamed_2
Genes (17): DMTN, ENDOD1, ERAP2, F13A1, FGB, GP5, ITGA2, LIMS1, LTBP1, PDE5A, PPBP, PROS1, SPARC, SULT1A1, SYTL4, THBS1, VWF

Column: 12035_2025_4767_MOESM5_ESM.xlsx-Venn_diagram-Unnamed_3
Genes (12): ARSB, EPX, GCA, GFM1, GP5, GSTM2, GZMK, HLA-F, OLFM4, PRF1, RNASE2, TMX3

Column: 12035_2025_4767_MOESM5_ESM.xlsx-Venn_diagram-uniques
Genes (34): ACTR3, ALDH2, CCS, CD177, CRIP2, ERP29, FCN1, FHOD1, FYB1, GZMH, HEXA, HMGN1, HSPB1, KIF5B, MAPK1, MAPRE1, MCCC2, MX2, MYO18A, NIPSNAP3A, PDIA5, PF4V1, PHGDH, PPIA, PTK2B, RAB6B, ROCK1, S100A12, SLC4A1, SPI1, SPTA1, TRAP1, UBA7, UBE2V1

Column: 12035_2025_4767_MOESM5_ESM.xlsx-Venn_diagram-Unnamed_6
Genes (55): ALOX12, ASAP1, ASAP2, CAVIN2, CD9, CNST, CTTN, CYFIP1, DCTN2, EHD3, FGA, FGG, FOLR3, GDI1, GP1BA, GP6, GRHPR, GSN, HMOX1, HPSE, ILK, INF2, ITGB1, KALRN, KTN1, LGALSL, LRBA, MAPRE2, MCM3, MMRN1, MYLK, MYOF, NEXN, PARVB, PLEK, PPIF, PSTPIP2, PTPN11, RAB27B, RALB, RPS10, SLC2A3, SNTB1, SRC, STAT1, STX11, STXBP2, TJP2, TLN1, TPM1, TPM4, TUBA8, UQCRFS1, VCL, WDR44

Column: 12035_2025_4767_MOESM5_ESM.xlsx-Venn_diagram-Unnamed_7
Genes (41): ACADS, AHSG, ANO6, APOE, APPL2, CD226, CES1, CLC, CLU, CTSD, CYP27A1, DNAJC3, FKBP15, GCDH, GLB1, GNAZ, GZMB, HLA-B, HLA-E, HMOX2, HPCAL1, KCNAB2, LHPP, MAOB, MCU, MYL12A, NFATC2, NUCKS1, PCK2, PLXDC2, PRG2, RASA1, RNASE3, SERPINE1, SERPINE2, SERPINH1, SIRPA, SLC9A9, TCN1, VAMP7, VNN2
